Paper: PMC12185803
Source: Rummagene, which extracts columns of genes from supplementary tables. Genes are given as human symbols even where the study used another organism, and not in the table's order.

Column: 18_2025_5786_MOESM5_ESM.xlsx-sgPrdm4_4OHT_vs_sgPrdm4_Eth-sgPrdm4_4OHT_vs_sgPrdm4_Eth
Genes (190): ABCG1, ACSM3, AHSP, AKAP7, ANO7, ANP32E, APIP, ARL5A, ARL6, ATP5F1E, ATP5ME, ATP5MJ, ATP5MK, ATP6V0C, ATP6V1G1, BDH2, BET1, BLOC1S2, BMPR1B, BOLA3, C2orf76, CCDC15, CCDC181, CCDC59, CETN3, CIAO2A, CIRSR, CLGN, CNTLN, CNTNAP3C, COL3A1, COMMD10, COMMD6, COX17, COX7B, CSH2, CTHRC1, CYCS, DEK, DENND2A, DERL2, DLG2, DNAI7, DNAJB14, DNAJC5G, DYNLT3, ECHDC1, ERO1B, ESCO2, ESF1, FAM133B, FBXL13, FOXJ1, GAL3ST1, GAR1, GGTA1, GLMN, GOLGA8B, GTF2A1, GTF2F2, H4C15, HECTD2, HMGB1, HSPG2, IFT74, IGIP, IKBKG, ILK, IMMP1L, IQSEC2, ITFG2, KANSL1L, KATNBL1, KIF20B, KPNA5, LARP7, LOC102724428, LOC122526780, LRCH2, LRRC9, LRRCC1, LSM3, LSM5, LYSMD3, METTL14, METTL5, MRPL1, MRPL33, MRPL42, MTERF1, MTLN, NDUFA1, NDUFA3, NDUFAF2, NDUFAF4, NDUFB1, NDUFB5, NDUFC2, NDUFS4, NEK7, NOMO3, NPAS2, NPIPA6, NSRP1, NUDT12, NUF2, NXT2, OLFM1, OSTC, PBK, PIBF1, PLEKHF2, POLR2M, POLR3G, PPP4R2, PRDM4, RAB25, RAB8B, RGS6, RHOXF1, ROMO1, RPL34, RPL37, RPL37A, RPL38, RPL39, RPS13, RPS21, RPS27, RPS27L, RPS28, RPS29, RSL24D1, RWDD4, SAMTOR, SCARA3, SCOC, SEC61G, SEM1, SEPTIN4, SGO2, SLC33A1, SLC35B3, SLIRP, SNRPB2, SNRPF, SNX10, SPRED1, SRCAP, SREK1IP1, SS18L2, STIMATE, SULT1C4, TBCA, TCEAL8, TGFB3, THAP5, THAP9, TMA16, TMED5, TMEM106B, TMEM126B, TMEM135, TMEM41B, TMX1, TP73, TPMT, TPRKB, TRHDE, TRIM59, TRIQK, TRUB1, UBE2V2, UFM1, UQCRB, USP45, VAMP4, YOD1, ZBTB41, ZFAND1, ZFP41, ZNF267, ZNF273, ZNF324B, ZNF354B, ZNF430, ZNF569, ZNF678, ZNF680, ZNF711

Column: 18_2025_5786_MOESM5_ESM.xlsx-sgPrdm4_4OHT_vs_sgPrdm4_Eth-Unnamed_3
Genes (188): ABCG1, ACSM3, AHSP, AKAP7, ANO7, ANP32E, APIP, ARL5A, ARL6, ATP5F1E, ATP5ME, ATP5MJ, ATP5MK, ATP6V0C, ATP6V1G1, BDH2, BET1, BLOC1S2, BMPR1B, BOLA3, C2orf76, CCDC15, CCDC181, CCDC59, CETN3, CIAO2A, CIRSR, CLGN, CNTLN, CNTNAP3C, COL3A1, COMMD10, COMMD6, COX17, COX7B, CSH2, CTHRC1, CYCS, DEK, DENND2A, DERL2, DLG2, DNAI7, DNAJB14, DNAJC5G, DYNLT3, ECHDC1, ERO1B, ESCO2, ESF1, FAM133B, FBXL13, FOXJ1, GAL3ST1, GAR1, GGTA1, GLMN, GOLGA8B, GTF2A1, GTF2F2, H4C15, HECTD2, HMGB1, HSPG2, IFT74, IGIP, IKBKG, ILK, IMMP1L, IQSEC2, ITFG2, KANSL1L, KATNBL1, KIF20B, KPNA5, LARP7, LRCH2, LRRC9, LRRCC1, LSM3, LSM5, LYSMD3, METTL14, METTL5, MRPL1, MRPL33, MRPL42, MT-ND3, MTERF1, MTLN, NDUFA1, NDUFA3, NDUFAF2, NDUFAF4, NDUFB1, NDUFB5, NDUFC2, NDUFS4, NEK7, NOMO3, NPAS2, NSRP1, NUDT12, NUF2, NXT2, OLFM1, OSTC, PBK, PIBF1, PLEKHF2, POLR2M, POLR3G, PPP4R2, PRDM4, RAB25, RAB8B, RGS6, RHOXF1, ROMO1, RPL34, RPL37, RPL37A, RPL38, RPL39, RPS13, RPS21, RPS27, RPS27L, RPS28, RPS29, RSL24D1, RWDD4, SAMTOR, SCARA3, SCOC, SEC61G, SEM1, SEPTIN4, SGO2, SLC33A1, SLC35B3, SLIRP, SNRPB2, SNRPF, SNX10, SPRED1, SRCAP, SREK1IP1, SS18L2, STIMATE, SULT1C4, TBCA, TCEAL8, TGFB3, THAP5, THAP9, TMA16, TMED5, TMEM106B, TMEM126B, TMEM135, TMEM41B, TMX1, TP73, TPMT, TPRKB, TRHDE, TRIM59, TRIQK, TRUB1, UBE2V2, UFM1, UQCRB, USP45, VAMP4, YOD1, ZBTB41, ZFAND1, ZFP41, ZNF267, ZNF273, ZNF324B, ZNF354B, ZNF430, ZNF569, ZNF678, ZNF680, ZNF711

Column: 18_2025_5786_MOESM5_ESM.xlsx-sgPrdm4_4OHT_vs_sgScr_4OHT-sgPrdm4_4OHT_vs_sgScr_4OHT; 18_2025_5786_MOESM5_ESM.xlsx-sgPrdm4_4OHT_vs_sgScr_4OHT-Unnamed_3
Genes (61): AKAP9, ANKRD36, ANKRD36B, ARHGAP12, ARMC12, ASPM, ATAD5, CCDC15, CCDC186, CCDC88A, CENPC, CEP290, CHRND, CITED1, CITED4, DGCR6, EIF3C, EIF3CL, ENDOG, FOXD4L5, GCNT3, GOLGA4, GPR132, H1-4, HBA1, HYCC2, KIF20B, LCT, LECT2, LHB, LOXL2, MAGED4, MAGED4B, MRPL23, MYSM1, NAV3, NPY, NTAQ1, PAPOLB, PRDM4, RAB6C, RGS6, SERF1B, SGO2, SH2D2A, SLC4A1, SMIM11, SNAPC2, SOCS4, SPMIP1, SWI5, SYCP2, TEX15, TGFB3, TLCD4-RWDD3, TOGARAM1, TRAPPC6A, TRMT13, UNC79, VWA3B, ZSCAN31

Column: 18_2025_5786_MOESM6_ESM.xlsx-sgKlf4_4OHT_vs_sgScr_4OHT-geneName
Genes (5): AXL, KCNIP2, KLF4, MAGEA2, XCL1
